Paper: PMC3675681
Source: Rummagene, which extracts columns of genes from supplementary tables. Genes are given as human symbols even where the study used another organism, and not in the table's order.

Column: main.nxml--Analyte
Caption: cytokine array is shown in Table 1. Sensitivity of cytokine assay is shown in **Table 2**  Sensitivity of cytokine assayIL-2IL-4IL-6IL-8IL-10VEGFIFNTNF-αIL-1αIL-1βMCP-1EGF
Genes (8): CCL2 EGF IFNA1 IL10 IL2 IL4 IL6 VEGFA
